Gene lists read by software from the paper's tables and supplementary files (Rummagene). Names were converted to human gene symbols, whatever the organism studied; row order is not kept.

Genes (37): APOBEC3G ARPC5L CCL4 CCL4L2 CCL5 CD81 CD8A CD8B CMC1 CRTAM CST7 CTSW CXCR4 DTHD1 DUSP2 EOMES GIMAP7 GZMA GZMB GZMH GZMK GZMM HCST IFNG ITGB2 KLRG1 LITAF LYAR LYST NKG7 PTPRC S100A10 SAMD3 SH2D1A TNFSF9 TUBA4A ZEB2
Column: 41467_2022_35281_MOESM8_ESM.xlsx-curatedv1-CD8_EM
Caption: between clusters revealed additional heterogeneity, with clusters from early time points (clusters 3, 4, **5**)  Supplementary Data 5

Genes (21): CCL5 CD3D CD3G CD52 CD69 CD8A CD8B CLEC2B COTL1 CXCR6 GZMA ITGA1 ITGAE KLRB1 KLRC2 KLRD1 NKG7 SH3BGRL3 TIGIT TNIP3 ZEB2
Column: 41467_2022_35281_MOESM8_ESM.xlsx-curatedv1-CD8_TRM
Caption: between clusters revealed additional heterogeneity, with clusters from early time points (clusters 3, 4, **5**)  Supplementary Data 5

Genes (28): APOBEC3C B2M BLNK CCL3 CCL4 CCL5 CD8A CD8B CSF1 CST7 FASLG GNLY GZMA GZMB GZMH GZMK HLA-C IFNG ITGAM KLRF1 KLRG1 KLRK1 LYST NKG7 PRF1 TGFB1 TNF ZEB2
Column: 41467_2022_35281_MOESM8_ESM.xlsx-curatedv1-CD8_cytotoxic
Caption: between clusters revealed additional heterogeneity, with clusters from early time points (clusters 3, 4, **5**)  Supplementary Data 5

Genes (19): KIR2DL1 KIR2DL2 KIR2DL3 KIR2DS1 KIR2DS2 KIR3DL1 KLRB1 KLRC1 KLRC2 KLRC3 KLRC4 KLRD1 KLRF1 KLRK1 LILRB1 NCAM1 NCR1 NCR2 NKG7
Column: 41467_2022_35281_MOESM8_ESM.xlsx-curatedv1-NK_receptor
Caption: between clusters revealed additional heterogeneity, with clusters from early time points (clusters 3, 4, **5**)  Supplementary Data 5

Genes (42): CCL3 CCL4 CCL5 CD160 CD244 CD247 CD3D CTSW CXCL1 EGR2 FCER1G FCGR3A FCRL6 GNLY HOPX ID2 IFNG IL18RAP IL2RA IL2RB IRF4 KIR2DL3 KIR3DL2 KLRB1 KLRC1 KLRC2 KLRC3 KLRC4 KLRD1 KLRF1 KLRK1 LYZ NCAM1 NCR1 NCR2 NCR3 NKG7 PRF1 PTPN4 SIGLEC7 TNFAIP3 ZEB2
Column: 41467_2022_35281_MOESM8_ESM.xlsx-curatedv1-NK-like_cytotoxicity
Caption: between clusters revealed additional heterogeneity, with clusters from early time points (clusters 3, 4, **5**)  Supplementary Data 5

Genes (16): BTLA CD160 CTLA4 ENTPD1 FAS FOXP3 IL10 IL4 KIR2DL1 KIR2DL4 KIR3DL2 KIR3DL3 KLRC1 KLRG1 PDCD1 TGFB1
Column: 41467_2022_35281_MOESM8_ESM.xlsx-curatedv1-NK-like_suppressive
Caption: between clusters revealed additional heterogeneity, with clusters from early time points (clusters 3, 4, **5**)  Supplementary Data 5

Genes (24): CCL3 CCL4 CD3D CD8A CD8B CXCL1 EGR2 FCER1G FCGR3A GNLY IL2RA IRF4 KLRC2 KLRD1 KLRF1 KLRK1 LYZ NCAM1 NCR1 NCR2 NCR3 NKG7 SIGLEC7 ZEB2
Column: 41467_2022_35281_MOESM8_ESM.xlsx-curatedv1-NK-like_activating
Caption: between clusters revealed additional heterogeneity, with clusters from early time points (clusters 3, 4, **5**)  Supplementary Data 5

Genes (19): CCL4 CD3D CD8A CST7 CTSW FCGR3A FGFBP2 GNLY GZMB GZMH GZMK HCST IFITM2 KLRD1 KLRF1 NCR3 NKG7 PRF1 TYROBP
Column: 41467_2022_35281_MOESM8_ESM.xlsx-curatedv1-NKT
Caption: between clusters revealed additional heterogeneity, with clusters from early time points (clusters 3, 4, **5**)  Supplementary Data 5

Genes (25): CCL3 CCL4 CST7 CTSW FCER1G GNLY GZMA GZMB GZMH KIR2DL4 KLRB1 KLRC1 KLRC3 KLRC4 KLRD1 KLRF1 KLRK1 NCAM1 NKG7 PRF1 PTGDS SPON2 TYROBP XCL1 XCL2
Column: 41467_2022_35281_MOESM8_ESM.xlsx-curatedv1-NK
Caption: between clusters revealed additional heterogeneity, with clusters from early time points (clusters 3, 4, **5**)  Supplementary Data 5

Genes (44): CCL3 CCL4 CCL5 CD160 CD244 CD247 CD3D CTSW CXCL1 EGR2 FCER1G FCGR3A FCRL6 GNLY GZMB GZMH GZMK GZMM ID2 IFNG IL18RAP IL2RA IL2RB IRF4 KIR2DL3 KIR3DL2 KLRB1 KLRC1 KLRC2 KLRC3 KLRC4 KLRD1 KLRF1 KLRK1 MYBL1 NCAM1 NCR1 NCR2 NCR3 NKG7 PRF1 TNFAIP3 XCL1 XCL2
Column: 41467_2022_35281_MOESM8_ESM.xlsx-curatedv1-NK_complete
Caption: between clusters revealed additional heterogeneity, with clusters from early time points (clusters 3, 4, **5**)  Supplementary Data 5

Genes (53): B3GALT2 BCL2 CA2 CCL4 CCR1 CCR2 CCR6 CD160 CD40LG CD44 CEBPD CERK CXCR3 CXCR6 DKK3 DUSP1 FGL2 FLT4 GALC GNLY GPR171 GPR65 GYG1 HACL1 HLA-E IKZF2 IL12RB2 IL17RE IL18R1 IL18RAP IL23R IL2RB IL4I1 ITGAE JAML KLRB1 KLRC1 KLRC2 KLRC3 KLRC4 MAF NCR3 NFKBIA NR1D1 RORA RORC SERPINB1 SLAMF1 SLC4A10 TNF XCL1 XCL2 ZBTB16
Column: 41467_2022_35281_MOESM8_ESM.xlsx-curatedv1-MAIT
Caption: between clusters revealed additional heterogeneity, with clusters from early time points (clusters 3, 4, **5**)  Supplementary Data 5

Genes (41): ARHGAP26 CCR6 CCR7 CD22 CD81 CD83 CD9 CLDN10 CLYBL CNKSR3 CXCL10 CXCR4 CXCR5 FHIT FOS FOXP1 ID3 IFIT3 IGF1R IL7R ITGB1 JUN KBTBD11 KLF4 KLHL6 LEF1 LRATD1 LRIG1 LTA NR4A2 NTRK3 PRXL2A PTPN2 PTPN6 SATB1 SELL SOX4 TBX21 TCF7 TGFBR3 TOX
Column: 41467_2022_35281_MOESM8_ESM.xlsx-curatedv1-Progenitor_exhausted
Caption: between clusters revealed additional heterogeneity, with clusters from early time points (clusters 3, 4, **5**)  Supplementary Data 5

Genes (13): CD3D DUT HELLS HMGB2 HMGN2 MKI67 PCLAF STMN1 TK1 TOP2A TUBA1B TYMS ZWINT
Column: 41467_2022_35281_MOESM8_ESM.xlsx-curatedv1-Proliferating_T_cells
Caption: between clusters revealed additional heterogeneity, with clusters from early time points (clusters 3, 4, **5**)  Supplementary Data 5

Genes (52): ANLN ASPM BIRC5 CCNA2 CCNB1 CCNB2 CCND1 CD63 CDC20 CDCA8 CDKN3 CENPE CENPF CEP55 CKAP2L DLGAP5 FOXM1 GTSE1 H1-2 H1-3 H1-4 H1-5 H2AC14 H2AZ1 H4C3 HJURP HMGB1 HMGB2 HMMR KIF11 KIF14 KIF15 KIF2C LMNA MCM3 MKI67 NCAPG NUSAP1 PCLAF PCNA PLK1 PRC1 RRM2 SMC4 STMN1 TK1 TOP2A TPX2 TUBA1B TUBB TYMS UBE2C
Column: 41467_2022_35281_MOESM8_ESM.xlsx-curatedv1-Cell_cycle
Caption: between clusters revealed additional heterogeneity, with clusters from early time points (clusters 3, 4, **5**)  Supplementary Data 5

Genes (77): ACP5 ADGRG1 AFAP1L2 AKAP5 BST2 CCL3 CCND2 CD27 CD2BP2 CD38 CD63 CHST12 CREM CSF1 CTLA4 CTSD CXCL13 CXCR6 DUSP4 ENTPD1 FKBP1A FUT8 GALM GZMB HAVCR2 HLA-DMA HLA-DRA HMGN3 ICOS ID3 IFI35 IFNG IGFLR1 IL2RB ITGAE ITM2A LAG3 LAYN LYST MS4A6A MTHFD1 MTHFD2 MYO1E MYO7A NAB1 NDFIP2 PARK7 PDCD1 PHLDA1 PKM PRDM1 PRDX5 PRF1 PRKAR1A RAB27A RALGDS RGS1 RGS2 SARDH SIRPG SNAP47 SNX9 STAT3 SYNGR2 TIGIT TLCD5 TNFRSF1B TNFRSF9 TOX TPI1 TRAFD1 UBE2F VAPA VCAM1 WARS1 WHRN YARS1
Column: 41467_2022_35281_MOESM8_ESM.xlsx-curatedv1-Tcell_exhaustion_ZhangCell2017
Caption: between clusters revealed additional heterogeneity, with clusters from early time points (clusters 3, 4, **5**)  Supplementary Data 5

Genes (206): AAK1 ABCD2 ACAP1 ADAT1 ADCYAP1R1 ADSL AK1 AKAP3 ALK ANAPC5 ANKRD55 APBB1 ARHGAP15 ARID5B ATF7IP ATM ATXN7 BAG3 BMI1 BMPR1A CA5B CAMSAP1 CASP8 CBLL1 CCR4 CCR6 CCR8 CD2 CD247 CD27 CD28 CD3E CD4 CD40LG CD48 CD5 CD7 CD96 CDC14A CDC50B CDKN2AIP CFAP298 CFAP410 CHST5 CNIH4 COL5A3 CORO7 CRTAM CTLA4 CTSW CXCR3 CYLD DVL1 ELP3 GIMAP4 GMEB2 GP5 GPR15 GPR171 GPR25 GZMA GZMK H4C6 HAUS3 HNRNPUL1 ICOS IDUA IFT54 IKZF1 IL2RA IL7R INPP4B INTS5 IPCEF1 ISCA1 ITGB1BP1 ITK KALRN KBTBD2 KBTBD4 KDM3A KIF2A KLRD1 KLRG1 KRT1 LAG3 LEPROTL1 LRIG2 LTA LY9 MAN2C1 MCF2L2 MED6 MMP11 MORC2 MSL3 MTO1 MYO16 NAA16 NAP1L4 NCDN NCK1 NCK2 NDRG3 NFRKB NME6 NPAT NR2C1 NUP188 NUP85 NXF1 OBSCN OLAH PARP11 PCDHA10 PCDHGA9 PDCD1 PIGG PLCH2 PLCL1 PLXDC1 PNMA3 POLR2A POU6F1 PPWD1 PSD PSMD2 PTPN4 PTPRCAP PURA RAD9A RAE1 RASA2 RBM5 RGS1 RPL38 RPP38 RPS16 RPS21 RPS6KB1 RRS1 S100B SARDH SCNN1D SEC24A SELL SEPTIN10 SEPTIN9 SGCD SGSM2 SH2D1A SIRPG SIT1 SLC6A7 SMAP1 SMG5 SNPH SNRPN SNTG2 SOCS3 SORCS3 SPEG SPTAN1 STK11 STUB1 SUPT6H SYN2 TAB2 TBCC TCF20 TCF25 TFAP4 THAP11 TNFRSF4 TNFSF8 TNKS2 TNRC6B TPO TPP2 TPR TRADD TRAF3IP3 TRAT1 TRIM46 TRMT61A TSC1 UBASH3A UBQLN2 USP10 USP36 USP39 USP4 VPS33A WDR18 WDR59 WDR6 XCL1 XPC YLPM1 ZAP70 ZBTB1 ZC3H13 ZC3HAV1 ZFYVE9 ZMYND11 ZNF200
Column: 41467_2022_35281_MOESM8_ESM.xlsx-curatedv1-Central_memory
Caption: between clusters revealed additional heterogeneity, with clusters from early time points (clusters 3, 4, **5**)  Supplementary Data 5

Genes (206): AAK1 ABCD2 ABCF1 ABCF3 ABT1 ACADVL ACTR1B AHCTF1 AHNAK AIRE ALKBH4 AMBRA1 ANAPC2 APBA3 ARAF ARHGEF1 ARHGEF5 ASB6 ASTE1 ATR BCAS2 BIN2 BIN3 BLTP1 CCR9 CD160 CD2 CD300A CD3D CD3E CD3G CD40LG CD5 CD6 CD8A CD8B CDC14A CDC37 CDC42 CDC73 CDK10 CDKN2AIP CEP250 CGRRF1 CHST12 CKLF CNNM2 CNOT1 COG4 COL5A3 COPS6 CORO7 CREBZF CROCC CRTAM CSNK1G2 CSTF2T CTBP1 CTBS CTDSP1 CTLA4 CTR9 CTSW CX3CR1 CXCR3 CXCR6 CYTH4 DAXX DCTN6 DDX18 DDX56 DEFB126 DHX16 DHX8 DIAPH1 DIDO1 DLEC1 DMWD DNAI2 DNAJB1 DNAJC24 DPP8 DUSP8 DYNC1H1 DYNLT1 E4F1 ECPAS EIF3A ELAC2 ELK4 ELP1 ELP3 EMD ERAL1 ERN1 ESS2 ESYT1 EWSR1 EXOC2 FASLG FBXL8 FBXO3 FBXO31 FBXW4 FLT4 FXYD7 FYCO1 GALNT8 GCC1 GIMAP4 GIMAP6 GIPC1 GIPR GIT1 GNLY GOLGA1 GOLGA4 GOLGA7 GORASP2 GPI GPKOW GPR15 GPR171 GPR65 GPR68 GPSM3 GRAP2 GRM3 GSDMD GTF3C1 GYG1 GZMA GZMB GZMH GZMK GZMM H3C1 HAUS3 HBZ HIVEP3 HLA-A HLCS HMGN4 HMGXB3 HMOX2 IBTK ICOS IDE IDH3B IFNG IKZF3 IL10RA IL12RB1 IL18RAP IL2RB IL5RA IMP3 INPP5E IRF3 ITGAL ITGB7 ITIH4 ITK JMJD6 JTB KBTBD4 KIF22 KLHDC4 KLHL11 KLRB1 KLRD1 KLRG1 KRI1 KRT1 LAG3 LAIR2 LIPT1 LTA LTB4R2 MAPKAPK5 MORC2 MRFAP1L1 NOP53 OPTN PGK1 PLCG1 PRKG2 PSMC5 RABGGTA RIC8A RNF167 SACM1L SBF1 SEPTIN10 SEPTIN9 SF3B2 SLAMF1 TBCC TBCD TNFRSF4 USP47 WASHC5 ZFYVE9 ZNF354A ZNF394 ZNF549
Column: 41467_2022_35281_MOESM8_ESM.xlsx-curatedv1-Effector_memory
Caption: between clusters revealed additional heterogeneity, with clusters from early time points (clusters 3, 4, **5**)  Supplementary Data 5

Genes (1335): ABCC10 ABCD4 ABHD12 ABHD3 ACAA2 ACADM ACAP1 ACLY ACTB ACTG1 ACTR1A ACTR1B ACTR3 ADA ADCK1 ADORA2A ADSL AGGF1 AGTPBP1 AGTRAP AKAP13 AKAP17A AKAP8L AKIRIN1 AKR1B1 ALG9 ALKBH3 ALYREF AMMECR1 ANAPC16 ANAPC5 ANKHD1 ANKRD10 ANKRD11 ANKRD12 ANKRD36B ANKRD36C ANKRD42 ANKRD44 ANKRD49 ANKZF1 ANP32A ANXA1 ANXA11 ANXA2 ANXA5 ANXA6 AOAH AP1M1 AP2M1 AP2S1 AP3S1 APBB1IP APOBEC3C APOBEC3G APOL1 APOL2 APOL6 ARAP1 ARF1 ARHGAP15 ARHGAP17 ARHGAP25 ARHGAP30 ARHGAP4 ARHGAP9 ARHGEF1 ARHGEF3 ARHGEF4 ARID4A ARID4B ARL2BP ARL4C ARL6IP4 ARLN ARMCX6 ARPC2 ARPC3 ARPC4 ARPC4-TTLL3 ARRB2 ARRDC2 ARRDC3 ASCC2 ATF7IP ATG10 ATG2A ATP2A3 ATP2B1 ATP2B4 ATP5F1B ATP5F1C ATP5F1E ATP5MF ATP5MG ATP5MJ ATP6AP1 ATP6AP2 ATP6V0A2 ATP6V0C ATP6V0D1 ATP6V0E1 ATP7A ATR ATRX ATXN2 B2M BACC1 BBIP1 BBLN BCAP29 BCAS4 BCLAF1P2 BDH2 BEST1 BEX2 BEX4 BHLHE40 BIN1 BIN2 BLOC1S1 BLOC1S2 BLOC1S4 BLVRA BMERB1 BNIP3 BOLA2 BOLA2-SMG1P6 BOLA2B BORCS6 BPGM BRD4 BRWD1 BSG BTN2A1 BTN3A3 BUB3 BUD23 BUD31 BZW1 C11orf21 C11orf24 C12orf75 C16orf54 C19orf53 C1R C1RL C1orf52 C1orf54 C1orf56 C8orf76 CABIN1 CALCOCO1 CALCOCO2 CALM1 CALM2 CALM3 CAMK2D CANX CAP1 CAPN1 CAPN10 CAPZA1 CAPZB CASP1 CASP4 CASP8 CAST CAT CBLL1 CBX6 CCDC102A CCDC186 CCDC25 CCDC32 CCDC69 CCDC71L CCDC85B CCL3 CCL3L3 CCL4 CCL5 CCNDBP1 CCNG1 CCNI CCNL1 CCR7 CCT4 CCT7 CCT8 CCZ1 CD151 CD160 CD164 CD2 CD244 CD27 CD2AP CD37 CD3D CD3E CD3G CD44 CD47 CD5 CD52 CD53 CD55 CD58 CD69 CD74 CD84 CD8B CD99 CDADC1 CDC25B CDC37 CDC42SE2 CDHR3 CDK11B CDK13 CDK2AP2 CDK5RAP3 CDK9 CDS2 CDV3 CEACAM21 CEBPB CEBPZOS CELF1 CENPH CEP63 CEP85L CFL1 CGGBP1 CHCHD2 CHCHD5 CHP1 CHST12 CHTF18 CHTF8 CISD1 CKS2 CLEC2B CLIC1 CLK1 CLK3 CLN3 CLNS1A CLSTN3 CLU CMPK1 CNBD2 CNN2 CNOT10 CNOT6L CNPY3 CNTRL COMMD1 COMMD6 COPB1 COPE CORO1A CORO1B CORO7 COTL1 COX14 COX5B COX6B1 COX6C COX7A2 COX7C COX8A CPD CREB3 CREM CRIP1 CRKL CSDE1 CSE1L CSRP1 CST7 CTDSP1 CTDSPL2 CTR9 CTSC CTSD CTSS CTSW CWC15 CXCR4 CXorf38 CYB561A3 CYB5B CYBA CYBC1 CYCS CYP20A1 CYTH1 DAP3 DAZAP1 DAZAP2 DBNL DCAF1 DCAF6 DCAF8 DCK DCP2 DCPH1 DCUN1D4 DCUN1D5 DCXR DDA1 DDHD2 DDOST DDX17 DDX18 DDX24 DDX39B DDX3X DDX46 DDX49 DDX5 DDX50 DECR1 DEDD DEDD2 DEK DENND1C DENND2D DGCR6L DHPS DHRS1 DHX9 DIAPH1 DMAC1 DNAJA1 DNAJC24 DNAJC7 DNAJC8 DOCK11 DOCK2 DOK2 DR1 DRAP1 DUS2 DUSP10 DUSP12 DUSP14 DYNC1H1 DYNC2LI1 DYNLL1 EAF1 ECH1 EEF1A1 EFCAB10 EFCAB14 EFHD2 EGR1 EHD1 EID1 EIF1 EIF2A EIF2S3 EIF3E EIF3I EIF3K EIF4A2 EIF4E3 EIF4G2 EIF5A ELF2 ELK1 ELOVL1 EMB EMC7 EME2 EMP3 ENC1 ENO2 ENO3 ENSA ENY2 EPOR EPRS1 EPS15 EPSTI1 ERBIN ERCC3 ERCC5 ERN1 ETV3 EVI2B EVL EXOC2 EXOC7 EXOSC6 EYA3 EZR F2R F8A1 F8A3 FAM234A FAM53B FARP2 FBXO28 FBXO3 FBXO33 FBXO9 FBXW5 FCRL3 FCRL6 FDFT1 FERMT3 FGFBP2 FGR FHIP2B FIG4 FKBP11 FKBP3 FKBP8 FLNA FNBP1 FOS FOSB FOSL2 FOXN3 FRS2 FTH1 FTL FXYD5 FYB1 FYN FZR1 GABARAP GABARAPL2 GABPB2 GALNT11 GAPDH GAPVD1 GAR1 GBP1 GBP2 GBP3 GBP4 GBP5 GCC1 GCC2 GDI1 GDI2 GET3 GGA1 GIT2 GLB1L3 GLG1 GLIPR1 GLIPR2 GMFG GNA13 GNAI2 GNAS GNB1 GNG2 GOLGA2 GOLGA7 GOLGB1 GOLPH3 GPALPP1 GPR107 GPR137 GPR174 GPR35 GPR65 GPS1 GPS2 GPX4 GRAMD1A GRK2 GRSF1 GSTK1 GTF2A2 GTF2IRD2B GTF3C6 GTPBP6 GUK1 GYPC GZMA GZMB GZMH GZMK H1-10 H1-2 H1-3 H1-4 H2AC18 H2BC21 H3-3A H3-3B H4C3 HADHB HAPSTR1 HAUS3 HBP1 HDAC3 HDDC2 HEATR5B HERPUD1 HEXA HFE HIBADH HIF1A HIGD2A HIKESHI HINT1 HLA-B HLA-DPA1 HLA-DQB1 HLA-DRA HLA-DRB1 HLA-DRB5 HLA-F HLA-G HMGA1 HMGB1 HMGB2 HMGCR HNRNPA1L2 HNRNPA1L3 HNRNPA2B1 HNRNPC HNRNPD HNRNPLL HNRNPR HP1BP3 HSP90AB1 HSP90B1 HSPA8 HTATSF1 IAH1 ICAM3 IDH2 IDH3B IDS IER5 IFFO1 IFI27L2 IFNG IKZF1 IKZF3 IL12RB1 IL2RG IL32 ILF3 ILK INO80D INPP5D INPP5K INSIG2 INTS1 INTS10 INTS4 IQGAP2 IQSEC1 IRF1 ISY1 ITGA4 ITGAL ITGB1 ITGB2 ITGB7 ITK ITM2A ITM2B ITPKB JAK1 JAK3 JUN KANSL1 KANSL2 KAT6B KAT7 KCMF1 KCNA3 KDM2B KDM3B KDM5A KDSR KHNYN KIAA0825 KIF22 KLF13 KLF2 KLF6 KLHDC2 KLHDC3 KLHL18 KLHL26 KLRC4-KLRK1 KLRK1 KMT2A KPNB1 KRABD5 KXD1 LAMP2 LAMTOR2 LAMTOR5 LASP1 LAT LBH LCP1 LCP2 LDHA LEMD2 LENG8 LEPROTL1 LGALS1 LIMD2 LIME1 LIN7B LIPA LITAF LPCAT3 LPIN1 LPXN LRBA LRIG1 LRP10 LRRC28 LRRC61 LRRFIP1 LRRN3 LSM12 LSM5 LSP1 LTAP1 LUC7L3 LY6E LYST M6PR MACF1 MAN1B1 MAP1LC3B MAP1LC3B2 MAP2K3 MAP3K13 MAP3K8 MAP4 MAP4K1 MAPK1IP1L MAPKAPK5 MARCHF2 MARK3 MARK4 MARS1 MAST3 MAT2B MAU2 MAX MBD4 MCL1 MCM3 MCTS1 MCUB MDH2 MDM4 MED10 MED21 MED25 MED30 MED31 METAP1 METTL21A METTL5 MIDEAS MIER1 MLLT6 MMP23B MOB1A MPC2 MPZL3 MRFAP1 MRFAP1L1 MRPL10 MRPL14 MRPL18 MRPL20 MRPL22 MRPL23 MRPL28 MRPL32 MRPL36 MRPL53 MRPL9 MRPS18C MRPS34 MSI2 MSN MT-ATP8 MT-CO1 MT-CO2 MT-CO3 MT-CYB MT-ND1 MT-ND3 MT-ND4 MT-ND5 MT1E MTDH MTFP1 MTPN MTREX MTRF1 MUL1 MVP MYADM MYL12A MYL6 MYO1F MYO5A MYO9B N4BP2L2 NADSYN1 NAGK NAP1L1 NAPA NBDY NBPF12 NBPF15 NBR1 NCF1 NCLN NCOA3 NCOA4 NCOR1 NCOR2 NDUFA9 NDUFAB1 NDUFB10 NDUFB3 NDUFB4 NDUFB5 NDUFS3 NDUFV1 NEDD1 NELFCD NFATC2 NFE2L2 NHERF1 NHP2 NICOL1 NIN NIPAL3 NKG7 NKTR NLRC5 NLRP1 NME6 NMRK1 NONO NOP56 NPIPA1 NPIPB12 NPIPB3 NPIPB4 NR1H2 NRDC NSD3 NSDHL NUCLEOLIN NUDC NUDT19 NUDT21 NUDT22 NUP98 NXT1 OCIAD1 ODC1 ODF2L OFD1 OGT OLA1 OPTN ORMDL1 OSBPL8 OSTF1 OTUD4 OXR1 P2RY8 P4HB PABPC1 PABPN1 PAFAH1B1 PAIP2 PANK4 PARK7 PARVB PASK PBDC1 PCBP2 PCED1B PCF11 PCGF5 PCID2 PCM1 PCMTD2 PCNX1 PCSK7 PDAP1 PDCD4 PDCD6 PDCD6IP PDIA3 PDLIM1 PDS5A PECAM1 PER1 PET100 PEX7 PFDN2 PFDN5 PFKL PFKP PFN1 PGAM1 PGM1 PHACTR2 PHB1 PHB2 PHF6 PHKB PHPT1 PHYKPL PIBF1 PIGT PIGU PIH1D1 PIK3IP1 PIK3R1 PIK3R5 PIM2 PIM3 PIP4K2A PKM PLEK PLEKHJ1 PLEKHO1 PLIN2 PLK3 PLRG1 PMAIP1 PMM2 PNISR PNRC1 PNRC2 POLD4 POLR2A POLR2J2 POLR2K POP4 PPA1 PPCS PPIA PPIB PPIE PPIG PPM1A PPP1CA PPP1CC PPP1R12A PPP1R15A PPP1R2 PPP1R7 PPP2R1A PPP5C PPP6C PPP6R1 PPT1 PRDM1 PRDM15 PRDX1 PRDX3 PREX1 PRF1 PRKACB PRKAG1 PRKCH PRKCI PRKD2 PRMT1 PRORP PRP4K PRPS1 PRR13 PSAP PSMA2 PSMA4 PSMA5 PSMA6 PSMB2 PSMB4 PSMB8 PSMB9 PSMC1 PSMC3 PSMC4 PSMD10 PSMD13 PSMD6 PSMD8 PSME1 PSME2 PSME4 PTEN PTGER4 PTMA PTPMT1 PTPN18 PTPRC PTRHD1 PWP1 PXN PYCARD PYHIN1 PYURF QRICH1 R3HDM2 RAB11A RAB1B RAB27A RAB33B RAB5B RAB5IF RAB8A RAC2 RAD21 RALY RAP1A RAP2A RAP2C RAPGEF1 RASSF3 RBBP4 RBBP6 RBL2 RBM18 RBM23 RBM26 RBM38 RBM39 RBM6 RBMS1 RBX1 RC3H2 RDH14 RECQL REL RELL1 REPIN1 RESF1 RFC4 RFXANK RGPD8 RGS2 RHEB RHOA RHOF RIOK3 RIPOR2 RNASEH2C RNF10 RNF125 RNF139 RNF145 RNF146 RNF149 RNF166 RNF167 RNF181 RNF187 RNF213 RNF43 RNFT1 RNH1 RNMT RNPEPL1 RORA RPL13 RPL15 RPL18 RPL21 RPL22 RPL23 RPL23A RPL24 RPL26 RPL27A RPL30 RPL34 RPL36A RPL36AL RPL39 RPL4 RPL41 RPL5 RPL6 RPL7 RPL7A RPL8 RPL9 RPLP1 RPLP2 RPS12 RPS15 RPS15A RPS18 RPS19 RPS2 RPS20 RPS21 RPS23 RPS24 RPS25 RPS26 RPS27 RPS27A RPS28 RPS29 RPS3A RPS6 RPS6KA1 RPS7 RPS8 RPSA RPSA2 RRP8 RSBN1 RSRC2 RTN3 RTRAF RWDD1 S100A4 S1PR1 SAE1 SAFB SAFB2 SAMD3 SAP18 SAP30BP SAR1A SARAF SCAMP3 SCAND1 SCFD1 SCNM1 SDF4 SDHA SEC11A SEC13 SEC23IP SEC31A SEC61B SEC62 SECISBP2 SELENOK SELL SELPLG SEM1 SEPTIN6 SERP1 SERPINB1 SERTAD1 SET SF1 SFI1 SFR1 SGPP1 SH3BGRL SH3BGRL3 SH3D19 SH3KBP1 SHARPIN SHKBP1 SIGMAR1 SIRPG SIRT2 SKAP1 SKIC3 SKP1 SLAIN2 SLAMF6 SLAMF7 SLC12A4 SLC25A11 SLC25A26 SLC25A3 SLC25A5 SLC2A3 SLC35D1 SLC44A2 SLC61A1 SLC71A1 SLC7A5 SLMAP SLTM SLU7 SMAD2 SMAD4 SMAD7 SMAP1 SMAP2 SMARCAD1 SMARCC1 SMC1A SMC3 SMCHD1 SMDT1 SMG5 SMU1 SNRNP200 SNRNP27 SNRPA SNRPD2 SNRPD3 SNRPE SNRPF SNRPG SNX5 SOAT1 SOD1 SP100 SP110 SPATA13 SPEN SPON2 SPPL2B SPTY2D1 SQOR SRA1 SREK1IP1 SRGN SRI SRP14 SRRM2 SRSF7 SRSF9 SSBP1 SSBP4 SSR4 STAG3 STARD7 STAT1 STAT3 STAT5A STK17A STK17B STK24 STK38 STK4 STOM STRAP STRN3 STUB1 STX5 SULT1A3 SUMO2 SUN2 SUPT3H SVIP SYAP1 SYNC SYNCRIP SYNE1 SYNE2 SYTL1 SZRD1 TAF12 TAGLN2 TALDO1 TAP1 TAPBP TAPBPL TAX1BP1 TBC1D20 TBCC TBK1 TCEA1 TFDP1 TGFBR3 TGOLN2 THEMIS THRAP3 TIMMDC1 TLK1 TLN1 TMED4 TMEM14B TMEM160 TMEM203 TMEM208 TMEM222 TMEM230 TMEM243 TMEM248 TMSB10 TMSB4X TMX4 TNFRSF10A TNFSF14 TNIP1 TNKS2 TOB1 TOR1B TOX TP53BP1 TPI1 TPM3 TPMT TPT1 TRAF3IP3 TRAF4 TRAM1 TRAPPC1 TRAPPC10 TRAPPC2L TRERF1 TRIM26 TRIM38 TSG101 TSLIG1 TSSC4 TTC19 TTC39B TTLL3 TUBA4A TUBGCP5 TULP4 TUT1 TWF2 TXN TXNL4A TYMS U2SURP UBA3 UBASH3A UBC UBE2D3 UBE2E3 UBE2J1 UBE2Q2 UBQLN2 UBR2 UCP2 UFC1 UFD1 UFM1 UNKL UPF2 UPF3A UQCC4 UQCRB URI1 URM1 UROD USP11 USP18 USP20 USP24 USP3 USP30 USP34 USP4 UTRN VAMP5 VASP VCPIP1 VDAC1 VDAC2 VEZF1 VGLL4 VKORC1 VPS13C VPS28 VPS33A VPS37B VPS72 VSIR VTI1A WAC WASF2 WASHC2A WASHC2C WDR33 WDR53 WDR70 WHAMM WIPF1 WWP1 XBP1 XPC XPO6 XRCC5 XRN2 XTBD1 YIPF3 YME1L1 YTHDF3 YWHAE YWHAZ ZAP70 ZC3H11A ZC3HAV1 ZCCHC18 ZCCHC8 ZCRB1 ZCWPW1 ZDHHC24 ZFAND6 ZFP36L2 ZFR ZNF101 ZNF107 ZNF395 ZNF430 ZNF44 ZNF568 ZNF570 ZNF576 ZNF587B ZNF641 ZNF683 ZNF766 ZNF845 ZNG1F ZRSR2 ZYX
Column: 41467_2022_35281_MOESM7_ESM.xlsx-MCRL-GPR_PAGA_Clusters_DGE-gene
Caption: genes between clusters revealed additional heterogeneity, with clusters from early time points (clusters 3, **4**)  Supplementary Data 4

Paper: PMC9729230 (part 1 of 2)
